Gene lists read by software from the paper's tables and supplementary files (Rummagene). Names were converted to human gene symbols, whatever the organism studied; row order is not kept.

Genes (6): ICAM1, CCL5, IL10, IL6, CCL1, MIP
Column: 12974_2025_3366_MOESM1_ESM.pdf-41-IL21

Genes (7): ICAM1, IL10, IL6, TNF, CCL1, CCL5, MIP
Column: 12974_2025_3366_MOESM1_ESM.pdf-41-IL21_2

Genes (18): DLG4, CX3CR1, CALB2, CALB1, SLC17A7, ITGAM, SPI1, MAP2, AIF1, PRKCA, GFAP, P2RY12, PTPRC, NANOG, TREM2, OTX2, RLBP1, POU4F2
Column: 12974_2025_3366_MOESM3_ESM.docx-0-Antibody

Genes (10): P2RY12, TMEM119, PTGS1, CX3CR1, PTGS2, ACTB, OAZ1, GAPDH, TLR3, RPL27
Column: 12974_2025_3366_MOESM4_ESM.docx-0-Gene

Genes (16): ICAM1, IL13, CCL2, IL18, MIP, CCL1, IL6, IL10, MIF, CXCL1, CXCL12, CXCL8, CXCL10, IL21, CXCL11, CCL5
Column: 12974_2025_3366_MOESM5_ESM.xlsx-Suppl_Fig9a-Supplementary_Figure_9

Genes (5): CALB2, RCVRN, OTX2, PRKCA, CALB1
Column: 12974_2025_3366_MOESM6_ESM.xlsx-Fig2d-Marker

Genes (18): IL18, ICAM1, IL13, IL25, CXCL12, CXCL8, TNF, IL10, IL21, MIF, CCL5, IL6, CCL1, CXCL1, CXCL11, MIP, CCL2, CXCL10
Column: 12974_2025_3366_MOESM6_ESM.xlsx-Fig4a_SFig6_7-Target

Genes (17): TNF, ICAM1, CCL2, CCL1, CXCL10, IL21, IL10, IL13, CXCL8, IL18, MIF, CXCL1, IL6, MIP, CCL5, CXCL11, CXCL12
Column: 12974_2025_3366_MOESM6_ESM.xlsx-Fig4b-Target; 12974_2025_3366_MOESM6_ESM.xlsx-Fig5d_SFig9a-Target

Genes (5): CX3CR1, P2RY12, C1QA, TMEM119, GAPDH
Column: 12974_2025_3366_MOESM6_ESM.xlsx-Supp_Fig4d-Target

Paper: PMC11966913
